Paper: PMC9327721
Gene lists read by software from the paper's tables and supplementary files (Rummagene). Names were converted to human gene symbols, whatever the organism studied; row order is not kept.

Column: MEC-31-3658.nxml--Associated_gene
Caption: function (involving nonsynonomous mutations), while 489 candidates were predicted to have low effect, and **2**  List of predicted genetic variant impacts, and genes that candidate loci mapped to. The table also includes gene functions, as well as the species from which these functions have been reported and their respective referencesSLC1A2CYP3A4ACEPOU6F2NLGN4XCYP3A7Peritrophin 44 like (LOC105317660)Uncharacterized LOC105326593 (LOC105326593)CHIT1CYP3A5CYP3A43Ganglioside GM2 activator like (LOC105346019)Ganglioside GM2 activator like (LOC105348613)CASP8TAF10ARNTLEEF1DSRSF7Ube2r2CREBBPSRPK1TAF6TAB1Csnk2bHnrnpkPPP1CAHIST1H2AACOTL1PDIA3HSP90AB1Histone H2A (LOC105320412)AVILHsp70 member 12A (HSPA12A)PSMA8IRAK4TIA1
Genes (27): ACE, AVIL, BMAL1, CASP8, CHIT1, COTL1, CREBBP, CYP3A4, CYP3A43, CYP3A5, CYP3A7, EEF1D, H2AC1, HSP90AB1, IRAK4, NLGN4X, PDIA3, POU6F2, PPP1CA, PSMA8, SLC1A2, SRPK1, SRSF7, TAB1, TAF10, TAF6, TIA1
